Paper: PMC4504100
Source: Rummagene, which extracts columns of genes from supplementary tables. Genes are given as human symbols even where the study used another organism, and not in the table's order.

Column: 13075_2015_Article_694.nxml--Unnamed_0
Caption: linear regression analysis. In this analysis, monocytic cytokine production (unstimulated and MDP-, LPS-, and FSL-**1**)  P values from univariate analysis of variance between clinical variables and cytokine responses in axial spondyloarthritis patients (n = 20) under standard treatment (P values, log-transformed data)UnstimulatedIL-1IL-6TNFIL-1RAIL-10MDPLPSFSL
Genes (6): DPEP1, IL10, IL1B, IL6, IRF6, TNF
